Source: Rummagene, which extracts columns of genes from supplementary tables. Genes are given as human symbols even where the study used another organism, and not in the table's order.

Genes (2042): AAGAB, AAMP, AARS2, AASDHPPT, AASS, ABCF1, ABCF2, ABCF3, ABHD10, ABHD11, ABI1, ABI2, ABLIM1, ABRAXAS2, ACACA, ACAD9, ACADM, ACADSB, ACIN1, ACLY, ACO2, ACOT9, ACSF3, ACSS1, ACSS2, ACTMAP, ACTN1, ACTN4, ACTR1A, ACTR2, ACTR3, ACTR8, ACYP1, ADAR, ADD1, ADD2, ADD3, ADISSP, ADSL, AFDN, AGAP1, AGAP3, AGFG1, AGL, AGO2, AHCY, AHCYL2, AIFM1, AIMP2, AIP, AK3, AKR7A2, ALAD, ALDH16A1, ALDH18A1, ALDH1B1, ALDH1L2, ALDH4A1, ALDH6A1, ALDOA, ALDOC, ALKBH3, ALKBH5, ALYREF, AMDHD2, AMOT, AMPD2, ANK3, ANKFY1, ANKHD1, ANKLE2, ANKRD16, ANKRD17, ANKRD39, ANKRD54, ANKS1A, ANKZF1, ANLN, ANP32E, ANXA11, ANXA5, ANXA6, AP1B1, AP1G2, AP1M1, AP2A1, AP2A2, AP2B1, AP2M1, AP2S1, AP3B1, AP3D1, AP3M1, AP3S1, APAF1, API5, ARAF, ARAP1, ARCN1, ARFGAP2, ARFIP1, ARFIP2, ARG2, ARHGAP17, ARHGAP35, ARHGAP5, ARHGEF1, ARHGEF2, ARHGEF7, ARIH1, ARIH2, ARMC6, ARMH3, ARNT, ARPC1A, ARPC2, ARPC3, ARPC4, ARPIN, ASB6, ASCC2, ASCC3, ASMTL, ASNS, ASS1, ATG2B, ATG3, ATG7, ATIC, ATP5F1A, ATP5F1B, ATP5PO, ATP6V1H, ATXN2, ATXN2L, AURKA, AURKB, AUTS2, AVEN, AVL9, BABAM2, BAG2, BAG3, BAG6, BAIAP2L1, BCAR1, BCAS2, BCAS3, BCAT2, BCKDHA, BCKDHB, BCKDK, BCLAF1, BCOR, BCR, BICD2, BLOC1S1, BLOC1S3, BLOC1S5, BOD1L1, BOLA1, BPHL, BRAP, BRAT1, BRCA1, BRCC3, BRD2, BRD4, BRK1, BTAF1, BUB1, BUB3, BUD31, BYSL, BZW2, C17orf75, C19orf25, C1QBP, C1orf35, C9orf78, CA2, CAB39, CACTIN, CAD, CALR, CALU, CAMK2D, CAMK2G, CAMKK2, CAMSAP2, CAMSAP3, CAND1, CAND2, CANX, CAP1, CAP2, CAPN1, CAPNS1, CAPRIN1, CAPZA1, CARM1, CARS1, CARS2, CASC3, CASK, CASKIN2, CASP2, CASP6, CASP7, CAT, CBL, CBLL1, CBS, CCAR2, CCDC124, CCDC22, CCDC50, CCDC6, CCDC85C, CCDC93, CCNB1, CCNH, CCNK, CCNL1, CCNT1, CCT2, CCT3, CCT4, CCT5, CCT6A, CCT7, CCT8, CD2AP, CD2BP2, CDC25C, CDC37, CDC42EP1, CDC45, CDC5L, CDC73, CDK1, CDK12, CDK2, CDK4, CDK5, CDK6, CDK7, CDK9, CDKN2A, CDPF1, CDT1, CDV3, CELF1, CENPM, CEP170, CEP55, CEP85, CFAP20, CFAP298, CFAP36, CHD1L, CHD4, CHD8, CHERP, CHID1, CHTF18, CHUK, CIAO1, CIAO2B, CIAO3, CIP2A, CIZ1, CKAP4, CKAP5, CKB, CKMT1A, CKS1B, CKS2, CLASP1, CLASP2, CLINT1, CLNS1A, CLP1, CLPB, CLPX, CLTC, CLUH, CNDP2, CNN2, CNN3, CNOT1, CNOT10, CNOT2, CNOT3, CNOT4, CNOT9, CNPY2, COA4, COA7, COASY, COLGALT1, COMMD2, COMMD3, COMMD6, COMMD8, COMMD9, COPA, COPB1, COPB2, COPE, COPG1, COPS2, COPS3, COPS4, COPS5, COPS6, COPS7A, COPS7B, COPS8, COPZ1, COQ8A, CORO1B, CORO1C, CORO7, COX4I1, COX5A, CPNE1, CPOX, CPSF1, CPSF2, CPSF3, CPSF4, CPSF6, CPSF7, CPVL, CRAT, CRBN, CREG1, CRKL, CRLF3, CRTAP, CRTC1, CRTC2, CRTC3, CRYZ, CRYZL1, CS, CSDE1, CSE1L, CSK, CSNK1A1, CSNK1D, CSNK1E, CSNK2A2, CSNK2B, CSRP2, CSTB, CSTF1, CSTF2, CSTF2T, CSTF3, CTBP1, CTBP2, CTDP1, CTH, CTNNA1, CTNNB1, CTNNBL1, CTNND1, CTPS1, CTPS2, CTR9, CTSB, CTSC, CTSD, CTTN, CUL1, CUL2, CUL3, CUL4A, CUL4B, CUTC, CWC22, CWC27, CWF19L2, CYFIP1, CYFIP2, DACH1, DARS1, DARS2, DAZAP1, DBNL, DBR1, DBT, DCAF1, DCAF10, DCAF13, DCAF7, DCAF8, DCD, DCP1A, DCP1B, DCTN2, DCTN4, DCTPP1, DDB1, DDI2, DDX1, DDX17, DDX19A, DDX20, DDX21, DDX23, DDX39A, DDX39B, DDX41, DDX42, DDX46, DDX49, DDX5, DDX59, DDX6, DENND4C, DENR, DERA, DHRS11, DHTKD1, DHX15, DHX16, DHX29, DHX30, DHX34, DHX36, DHX38, DHX40, DHX8, DHX9, DIAPH2, DICER1, DIP2B, DIS3, DIS3L2, DKC1, DLD, DLG1, DLG3, DLGAP5, DNAAF5, DNAJA1, DNAJA2, DNAJA3, DNAJB1, DNAJB11, DNAJC10, DNASE2, DNM1L, DNM2, DNMT1, DNPEP, DOCK11, DOCK7, DPP9, DPYSL2, DPYSL3, DPYSL4, DPYSL5, DRG1, DSP, DTNBP1, DTYMK, DVL2, DYNLL1, DYRK1A, EARS2, ECPAS, EDC3, EDC4, EDF1, EEF1A2, EEF1B2, EEF1D, EEF1G, EEF2, EEF2K, EEFSEC, EFTUD2, EGLN1, EHD1, EHD4, EIF1, EIF2A, EIF2B2, EIF2B3, EIF2B4, EIF2B5, EIF2D, EIF2S1, EIF2S2, EIF3A, EIF3B, EIF3D, EIF3E, EIF3F, EIF3H, EIF3I, EIF3L, EIF4A1, EIF4A3, EIF4E, EIF4E2, EIF4ENIF1, EIF4G1, EIF4G2, EIF5, EIF5B, ELAC2, ELAVL1, ELMO2, ELOA, ELOB, ELOC, ELP1, ELP2, ELP3, ELP4, ELP5, EMD, EML4, ENAH, ENO1, ENY2, EP300, EPB41, EPB41L2, EPRS1, EPS15L1, EPS8, ERAL1, ERC1, ERCC1, ERCC2, ERCC4, ERCC6L, ERH, ERP44, ESYT1, ETF1, ETHE1, ETNK1, EWSR1, EXOC1, EXOSC1, EXOSC6, EXOSC7, EXOSC8, EXOSC9, EZR, F8A1, FAM114A2, FAM117B, FAM120B, FAM50A, FAM76A, FAM91A1, FANCD2, FANCI, FARSA, FARSB, FASN, FASTKD2, FASTKD4, FASTKD5, FAU, FBL, FBRS, FBRSL1, FBXL15, FBXL18, FBXL19, FECH, FEM1B, FHIT, FHL1, FIP1L1, FKBP10, FKBP14, FKBPL, FLAD1, FLII, FLNA, FLNB, FLNC, FMR1, FN3KRP, FNBP1, FNBP1L, FOXC1, FOXK1, FOXK2, FPGS, FRA10AC1, FSCN1, FSTL1, FTH1, FUBP1, FUBP3, FUS, FXR1, G3BP1, G3BP2, G6PD, GAB1, GABARAPL2, GAK, GALK1, GANAB, GAPDH, GAPVD1, GART, GATAD2B, GATB, GBE1, GCFC2, GCLC, GCN1, GEMIN5, GFM2, GFPT1, GGA3, GGH, GGPS1, GIGYF2, GIPC1, GIT1, GIT2, GLA, GLCCI1, GLDC, GLS, GLUL, GMDS, GMPPA, GMPPB, GMPS, GNB1, GNE, GNL1, GNL3L, GNPDA1, GNPNAT1, GOPC, GPATCH4, GPATCH8, GPHN, GPI, GPKOW, GPS1, GPSM1, GRB10, GRB2, GRK2, GRN, GRPEL2, GRSF1, GSK3B, GSPT1, GSR, GSTK1, GTF2E1, GTF2E2, GTF2F1, GTF2F2, GTF2H4, GTF2I, GTF3C4, GTF3C5, GTPBP1, GTPBP10, GTPBP2, GTPBP3, H4C1, HADHA, HADHB, HARS2, HAUS1, HAUS5, HAUS8, HBS1L, HCFC1, HDAC1, HDAC6, HDDC2, HDDC3, HDHD3, HDHD5, HDLBP, HEATR3, HECTD1, HELLS, HELZ, HGH1, HGS, HINT1, HIP1R, HK1, HK2, HLCS, HMBS, HMG20A, HMGB1, HMGB2, HMGCS1, HMMR, HNRNPA0, HNRNPA2B1, HNRNPA3, HNRNPD, HNRNPF, HNRNPH1, HNRNPH2, HNRNPH3, HNRNPK, HNRNPL, HNRNPLL, HNRNPM, HNRNPR, HNRNPU, HNRNPUL1, HOMER1, HOMER2, HOOK3, HOXA5, HPRT1, HSD17B4, HSD17B8, HSDL2, HSP90AA1, HSP90AB1, HSPA12A, HSPA4L, HSPA5, HSPA8, HSPA9, HSPD1, HSPE1, HSPH1, HTRA2, HTT, HUS1, HUWE1, HYCC1, IARS1, IBA57, ID4, IDE, IDH1, IDH2, IDH3A, IDH3B, IDH3G, IFRD2, IFT74, IGBP1, IGF2BP1, IGF2BP2, IGF2BP3, IGF2R, IK, ILF2, ILF3, ILK, IMPDH1, IMPDH2, INIP, INPP4A, INPPL1, INTS11, INTS13, INTS14, INTS3, INTS9, IPO11, IPO13, IPO4, IPO5, IPO7, IPO8, IPO9, IQGAP1, IQSEC1, IRAK1, IRF2BP1, IRF2BP2, IRF2BPL, IRF3, IRS4, ISOC2, ITCH, IVD, IVNS1ABP, IWS1, JMJD4, JMJD6, KARS1, KAT8, KATNA1, KCTD1, KCTD15, KDM1A, KDM3B, KEAP1, KGD4, KHDRBS1, KHSRP, KIF13B, KIF1A, KIF1C, KIF2A, KIF2C, KIF4A, KIF5B, KIF7, KIFBP, KIN, KLC1, KLC2, KLC4, KLHL9, KMT2A, KPNA2, KPNA3, KPNA4, KPNB1, KTI12, KYAT1, L3HYPDH, LACTB2, LANCL1, LANCL2, LARP1, LARP4B, LARS2, LATS1, LDHA, LDHB, LENG1, LEO1, LGALSL, LGMN, LIMA1, LIMD1, LIMS1, LIN7C, LLGL1, LMNA, LMNB1, LONP1, LPP, LRBA, LRCH2, LRCH3, LRPAP1, LRPPRC, LRRC40, LRRC47, LRRC59, LRWD1, LSG1, LSM1, LSM12, LSM14A, LSM3, LTV1, LUC7L, LUC7L2, LUC7L3, LUZP1, LYRM4, MAGI3, MALT1, MAML1, MAN2B1, MAN2C1, MAP1S, MAP2K2, MAP3K2, MAP3K7, MAP4, MAP4K5, MAP7, MAPK1, MAPK14, MAPK3, MAPKAPK2, MAPRE1, MAPRE2, MAPRE3, MAPT, MARS2, MAT2A, MAT2B, MATR3, MAZ, MCAT, MCCC2, MCM2, MCM3, MCM4, MCM5, MCM6, MCM7, MCMBP, MCRIP1, MCTS1, MDH2, ME2, MEAK7, MED1, MED15, MED16, MED20, MED23, MEMO1, MEPCE, METTL1, METTL2B, METTL3, MFAP1, MICALL1, MID1, MID1IP1, MIEF1, MIER1, MIOS, MIPEP, MKI67, MKRN2, MLF2, MLLT1, MLST8, MMS19, MNAT1, MOCOS, MOCS3, MORC3, MPG, MPI, MPP1, MPP2, MPST, MRE11, MRI1, MRPL12, MRPL14, MRPL40, MRPL46, MRPS11, MRPS23, MRPS27, MRPS28, MRPS31, MRPS34, MRPS35, MRPS7, MRPS9, MSH2, MSH3, MSH6, MSTO1, MTA2, MTAP, MTERF3, MTHFD1, MTHFD1L, MTHFD2, MTIF2, MTMR1, MTMR2, MTMR6, MTOR, MTREX, MTRR, MVK, MYCBP, MYDGF, MYH10, MYH9, MYL6, MYO1E, NAA10, NAA20, NAA25, NAA30, NAA35, NAA38, NAA40, NACC1, NADK, NADK2, NAF1, NAGK, NAMPT, NANS, NAP1L1, NAP1L4, NARF, NARS1, NARS2, NCAPD2, NCAPD3, NCAPG, NCAPG2, NCAPH, NCBP1, NCBP2, NCBP3, NCKAP1, NCKIPSD, NCOA1, NCOA2, NCOA5, NCOR1, NCOR2, NDRG1, NDRG3, NDUFA5, NDUFA6, NDUFA8, NDUFAF7, NDUFS2, NDUFS3, NDUFS6, NDUFV1, NDUFV2, NEDD1, NEFM, NEK7, NEK9, NELFE, NEMF, NFKB1, NFS1, NFX1, NFYA, NGLY1, NHERF1, NIBAN2, NIPSNAP1, NIPSNAP2, NIPSNAP3A, NISCH, NIT1, NKRF, NLE1, NMD3, NME1, NME3, NME4, NME7, NMT2, NOB1, NOC4L, NONO, NOP10, NOP14, NOP58, NOPCHAP1, NOSIP, NOTCH2, NPLOC4, NPM1, NRCAM, NRDE2, NRF1, NSF, NSFL1C, NSMCE1, NSMCE2, NSMCE3, NSMCE4A, NSUN2, NSUN4, NSUN5, NT5C, NT5C2, NT5DC1, NT5DC2, NT5DC3, NUBPL, NUCB1, NUCB2, NUCLEOLIN, NUDCD3, NUDT16, NUDT19, NUDT21, NUDT5, NUDT8, NUDT9, NUFIP2, NUMB, NUMBL, NUP107, NUP133, NUP153, NUP155, NUP188, NUP205, NUP214, NUP37, NUP43, NUP50, NUP85, NUP88, NUP93, NUP98, NUSAP1, NXF1, OAT, OCRL, OGFOD1, OGFR, OGT, ORC2, ORC3, ORC4, ORC5, OSBP, OSBPL11, OSBPL3, OSBPL6, OSBPL9, OSGEP, OTUD4, OTUD7B, OXSM, P3H1, P3H3, P4HA1, P4HB, PAAF1, PABIR1, PABPC1, PABPC4, PABPN1, PACSIN2, PACSIN3, PAF1, PAFAH1B1, PAFAH1B2, PAFAH1B3, PAICS, PAK2, PAK4, PALD1, PALLD, PALS1, PANK4, PAPOLA, PAPOLG, PAPSS1, PAPSS2, PARD3, PARD6B, PARG, PARP1, PARS2, PARVB, PASK, PATL1, PAXBP1, PBDC1, PBX2, PC, PCBD1, PCBP1, PCBP2, PCF11, PCID2, PCIF1, PCK2, PCNA, PCNP, PCYT2, PDAP1, PDCD2, PDCD2L, PDE12, PDHA1, PDHB, PDHX, PDIA3, PDIA4, PDIA5, PDIA6, PDK1, PDK3, PDLIM1, PDLIM3, PDLIM5, PDLIM7, PDP1, PDS5A, PDS5B, PDSS1, PDSS2, PDXP, PDZD11, PELO, PEPD, PES1, PFAS, PFKFB3, PFKL, PFKM, PFKP, PGD, PGM3, PGRMC1, PHACTR4, PHAX, PHB1, PHB2, PHF3, PHF5A, PHF6, PHGDH, PHKA1, PHKG2, PI4KA, PI4KB, PIAS1, PIK3C2A, PIK3C3, PIK3R4, PIP4K2A, PIP4K2B, PIP4K2C, PITHD1, PITRM1, PJA2, PKM, PLCB3, PLCG1, PLD3, PLK1, PLOD1, PLOD2, PLOD3, PLPBP, PLRG1, PLS3, PM20D2, PNISR, PNN, PNP, PNPO, PNPT1, POFUT1, POGLUT2, POLA1, POLA2, POLD1, POLD2, POLD3, POLDIP2, POLDIP3, POLE, POLE2, POLE3, POLR1C, POLR1F, POLR2A, POLR2B, POLR2C, POLR2L, POLR3C, POLR3E, POLR3F, POP1, PPA1, PPA2, PPAT, PPFIA1, PPIB, PPIH, PPIL1, PPIL2, PPIL3, PPIL4, PPIP5K2, PPM1A, PPM1B, PPM1G, PPP1CA, PPP1CB, PPP1R10, PPP1R13L, PPP1R8, PPP2CA, PPP2R1A, PPP2R2A, PPP2R5C, PPP3CA, PPP6C, PPP6R1, PPP6R3, PQBP1, PRCP, PRDX1, PRDX2, PRDX3, PRDX4, PRIM1, PRIM2, PRKAA1, PRKAA2, PRKAB1, PRKACA, PRKAG1, PRKAR2A, PRKCI, PRKCSH, PRMT1, PRMT3, PRMT5, PRPF18, PRPF19, PRPF38A, PRPF38B, PRPF39, PRPF4, PRPF40A, PRPF6, PRPF8, PRPS1, PRPS2, PRPSAP1, PRPSAP2, PRRC2A, PRRC2B, PRRC2C, PRUNE1, PSMA1, PSMA2, PSMA3, PSMA5, PSMA6, PSMC1, PSMC2, PSMC3, PSMC4, PSMC5, PSMC6, PSMD1, PSMD10, PSMD11, PSMD12, PSMD13, PSMD14, PSMD2, PSMD3, PSMD6, PSMD7, PSMD9, PSME3, PSMF1, PSPC1, PSPH, PTBP1, PTBP2, PTBP3, PTCD3, PTK2, PTPN11, PTPN13, PTPN2, PTPN23, PTPN9, PTPRF, PTS, PUF60, PUM1, PUM2, PUS1, PUS7L, PXK, PYCR1, PYCR2, PYCR3, PYGB, PYGL, QKI, QRICH1, QRSL1, QTRT2, R3HDM1, RAB11FIP5, RAB21, RAB3GAP1, RAB3GAP2, RABEPK, RACK1, RAD18, RAD21, RAD51C, RAD54L2, RADX, RAE1, RAF1, RAMAC, RAN, RANBP1, RANBP2, RANBP3, RAPGEF6, RAPH1, RARS1, RASA1, RAVER1, RAVER2, RB1, RBBP4, RBBP6, RBBP7, RBM10, RBM12, RBM12B, RBM14, RBM15, RBM15B, RBM17, RBM22, RBM25, RBM26, RBM27, RBM3, RBM33, RBM39, RBM4, RBM4B, RBM6, RBSN, RCC1, RCC2, RCN1, RCN2, REL, RELCH, REPIN1, REPS1, RFC2, RFC3, RFC4, RFC5, RFK, RIC8A, RILPL1, RIMOC1, RING1, RIOK1, RIOK2, RIOX2, RIPK1, RIPK2, RIPOR1, RNASET2, RNF126, RNF138, RNF181, RNF2, RNF20, RNF214, RNF25, RNF40, RNGTT, RNMT, RNPEP, RNPS1, RO60, ROBO1, ROCK1, RPA1, RPA2, RPAP1, RPAP2, RPAP3, RPIA, RPL10, RPL10A, RPL11, RPL12, RPL13, RPL14, RPL15, RPL17, RPL18, RPL18A, RPL21, RPL22, RPL23, RPL23A, RPL24, RPL27, RPL27A, RPL29, RPL3, RPL30, RPL31, RPL32, RPL35, RPL36, RPL38, RPL4, RPL5, RPL6, RPL7, RPL7A, RPL8, RPL9, RPLP1, RPLP2, RPN1, RPP14, RPP25L, RPP30, RPP40, RPRD1A, RPRD1B, RPRD2, RPS10, RPS11, RPS12, RPS13, RPS14, RPS15A, RPS16, RPS17, RPS18, RPS19, RPS2, RPS20, RPS21, RPS23, RPS25, RPS26, RPS27, RPS28, RPS3, RPS3A, RPS4X, RPS5, RPS6, RPS6KA1, RPS6KA3, RPS6KA5, RPS6KB1, RPS7, RPS8, RPS9, RPSA, RPTOR, RPUSD2, RPUSD3, RRM1, RSRC2, RSU1, RTCB, RTF2, RTRAF, RUFY1, RUVBL1, RUVBL2, RXRB, SAAL1, SAC3D1, SAFB, SALL2, SAMHD1, SAP130, SAP30BP, SAR1A, SAR1B, SARS2, SART1, SASS6, SATB1, SBF1, SCAF11, SCAF4, SCAF8, SCLY, SCML2, SCRIB, SCYL1, SDE2, SDF2L1, SDF4, SDHA, SDHB, SEC13, SEC16A, SEC23A, SEC23B, SEC23IP, SEC24A, SEC24B, SEC24C, SEC24D, SEC31A, SEH1L, SERBP1, SERPINH1, SETD2, SETD7, SETDB1, SETMAR, SF1, SF3A1, SF3A2, SF3A3, SF3B1, SF3B2, SF3B3, SF3B4, SF3B5, SF3B6, SFPQ, SFSWAP, SGF29, SGK3, SGSH, SHMT1, SHMT2, SHOC2, SHTN1, SIN3A, SIRAL1, SIX4, SKA3, SKIC2, SKIC3, SKIC8, SKP1, SLC12A2, SLC25A5, SLC3A2, SLC4A2, SLIRP, SLX9, SMAD2, SMAD4, SMAD5, SMARCAL1, SMARCB1, SMARCC1, SMARCE1, SMC1A, SMC2, SMC3, SMC4, SMC5, SMC6, SMG1, SMG5, SMG8, SMG9, SMU1, SNAP29, SNAPIN, SND1, SNIP1, SNRNP200, SNRNP40, SNRNP70, SNRPA, SNRPA1, SNRPB2, SNRPC, SNRPD1, SNRPD2, SNRPD3, SNRPE, SNTB2, SNUPN, SNW1, SNX18, SNX27, SORBS3, SORD, SOS1, SPAG9, SPART, SPAST, SPC24, SPC25, SPDL1, SPEN, SPIN1, SPINDOC, SPTAN1, SPTBN1, SREK1, SRGAP2, SRP14, SRP19, SRP54, SRP68, SRP72, SRP9, SRPK1, SRRM1, SRRM2, SRRT, SRSF1, SRSF10, SRSF11, SRSF2, SRSF3, SRSF6, SRSF7, SRSF9, SSB, SSBP1, SSRP1, STAG2, STAM, STAM2, STARD7, STAT1, STAT3, STAU1, STIP1, STK25, STK38, STRAP, STRN4, STUB1, STXBP1, STXBP2, SUB1, SUCLA2, SUCLG1, SUGP1, SUPT4H1, SUPT5H, SUPT6H, SUPV3L1, SUZ12, SWAP70, SYMPK, SYNCRIP, TAB1, TAB2, TACO1, TAF15, TAF7, TAF8, TANGO6, TAOK1, TARBP1, TARDBP, TARS2, TBC1D15, TBC1D22A, TBC1D4, TBC1D5, TBCD, TBK1, TBL1XR1, TBL3, TBPL1, TCAF1, TCERG1, TCF20, TCF25, TCP1, TDP1, TDRD7, TELO2, TEPSIN, TFAP4, TFB2M, TFCP2, TFIP11, TFRC, TGS1, THADA, THAP11, THOC2, THOC3, THOP1, THRAP3, THUMPD3, TIAL1, TIMCC, TIMELESS, TIMM13, TIMM9, TIPRL, TJAP1, TJP1, TJP2, TKT, TLE3, TLE4, TLK2, TLN1, TMA16, TMEM102, TMOD3, TMPO, TNIK, TNIP1, TNPO1, TNPO2, TNPO3, TNRC6B, TOE1, TOLLIP, TONSL, TOP3B, TOPBP1, TOX4, TP53, TP53BP2, TP53RK, TPP1, TPP2, TPR, TPRKB, TPX2, TRA2A, TRA2B, TRAF2, TRAF6, TRAP1, TRAPPC8, TRIM24, TRIM25, TRIM28, TRIM33, TRIM65, TRIP10, TRIP12, TRIP4, TRIP6, TRMT10A, TRMT11, TRMT112, TRMT2A, TRMT6, TRMT61A, TRMT61B, TRMU, TRNT1, TRPT1, TSC2, TSEN2, TSEN34, TSEN54, TSG101, TSLIG2, TSLIG3A, TSLIG3B, TSLIG3C, TSN, TSNAX, TSR1, TSSC4, TTC1, TTC28, TTC4, TTF2, TTI2, TTK, TTLL12, TUBA1C, TUBB, TUBB2A, TUBB2B, TUBB4A, TUBB4B, TUBB6, TUBB8, TUBGCP2, TUBGCP3, TUFM, TUT4, TWF1, TWF2, TXLNA, TXLNG, TXNDC12, TXNDC5, TXNDC9, TXNRD2, TYSND1, TYW3, U2AF1, U2AF2, U2SURP, UBA1, UBA6, UBAP1, UBAP2, UBAP2L, UBE2T, UBE2Z, UBE4A, UBL5, UBP1, UBR2, UBXN7, UCHL3, UCHL5, UCK1, UCK2, UCKL1, UFD1, UGDH, UGGT1, UGP2, UNC119B, UNC45A, UNG, UNK, UPF1, UPF2, UPF3B, UQCRC1, UQCRH, URGCP, USO1, USP1, USP10, USP11, USP15, USP16, USP19, USP22, USP24, USP28, USP38, USP39, USP47, USP7, USP8, USP9X, VARS1, VARS2, VAV2, VCP, VCPIP1, VDAC1, VDAC2, VGLL4, VIM, VPS11, VPS16, VPS25, VPS26A, VPS26B, VPS29, VPS33A, VPS35, VPS36, VPS45, VPS4A, VWA8, WAC, WAPL, WARS2, WASF1, WASF2, WASHC5, WASL, WBP11, WDHD1, WDR1, WDR18, WDR33, WDR4, WDR44, WDR45, WDR47, WDR48, WDR5, WDR6, WDR70, WDR77, WDR82, WIPF2, WRAP53, WRNIP1, WTAP, XPNPEP1, XPO1, XPO5, XPO6, XPO7, XRCC3, XRCC5, XRCC6, XRN1, XRN2, XYLB, YAE1, YAP1, YARS1, YARS2, YBX1, YLPM1, YTHDC2, YTHDF1, YTHDF2, YTHDF3, YWHAE, YWHAG, YY1, ZC3H14, ZC3H15, ZC3H4, ZC3H7A, ZC3HAV1, ZC3HAV1L, ZGPAT, ZHX2, ZMIZ1, ZMIZ2, ZNF143, ZNF207, ZNF24, ZNF503, ZNF598, ZNF638, ZNF703, ZNF787, ZPR1, ZW10, ZWILCH, ZYX
Column: 41557_2025_1915_MOESM3_ESM.xlsx-3-Unnamed_18

Paper: PMC12580328 (part 2 of 3)
